Paper: PMC4410837
Gene lists read by software from the paper's tables and supplementary files (Rummagene). Names were converted to human gene symbols, whatever the organism studied; row order is not kept.

Column: v1.xml-Table_2-SCF
Genes (9): FBXL2, FBXL3, FBXL4, FBXO11, FBXO2, FBXO3, FBXO31, FBXO4, FBXW7
